Gene lists read by software from the paper's tables and supplementary files (Rummagene). Names were converted to human gene symbols, whatever the organism studied; row order is not kept.

Genes (6): ALDH1L2 ALDH1B1 ALDH1A2 ALDH1L1 ALDH1A3 ALDH1A1
Column: fphys-16-1627164.nxml-TABLE_1-Isoenzymes

Paper: PMC12287086
